Source: Rummagene, which extracts columns of genes from supplementary tables. Genes are given as human symbols even where the study used another organism, and not in the table's order.

Genes (7): ALDH2, APOA5, ATF5, CHRM2, PMAIP1, PTPRD, ZPR1
Column: ARYA-18-8-2475.nxml--Locus
Caption: several of these SNPs have been shown to modify a person's response to lifestyle interventions.3**2**  Single nucleotide polymorphisms (SNPs) associated with metabolic syndrome (MetS) in genome-wide association studies (GWAS)CHRM2PTPRDLOC101929011ZPR1APOA5ALDH2PMAIP1ATF5

Paper: PMC9937665
